Paper: PMC4370398
Gene lists read by software from the paper's tables and supplementary files (Rummagene). Names were converted to human gene symbols, whatever the organism studied; row order is not kept.

Column: pone.0120360.s009.docx-0-Gene_Symbol
Caption: such as cytokines, growth factors, enzymes, transcription regulators, and transporters and are listed in **S4 Table**  List of differentially expressed genes in Cyc cells compared to Wt cells.(DOCX)  Click here for additional data file
Genes (168): ABCC9 ADAM23 ADAMTS2 ADAMTSL2 ANGPTL7 ANKRD1 ANKRD11 AOC3 APCDD1 ARL5B ATRX BACE2 BDNF BGN BMPER BST2 C11orf96 C1QA C1QB C1QTNF5 CALHM5 CCL11 CCL2 CCL5 CCN2 CCN5 CCSER2 CD52 CD79B CDA CDH11 CDH2 CDK1 CELF4 CFI CILP CLEC11A COL18A1 COL1A1 COL1A2 COL4A4 COL5A2 COL6A2 COL8A2 COLEC11 COMP COXFA4L3 CRLF1 CST6 CTSS CXCL14 CYSLTR1 CYTL1 DDIT4 DDX3Y DIO2 DKK3 DYNLRB2 ECRG4 EGLN3 ELN ENHO ENPP1 ENPP6 EPHX3 EREG EXOC3L4 FABP3 FAM167B FGL2 FIBIN FMOD FRZB FUBP1 FZD2 GNG8 GPR160 GZMA HPGD HUWE1 IFI27L2 IFI44 IFIT1B IFIT3 INHBB INMT IRF7 ITGB2 ITGB5 ITGBL1 ITIH2 ITIH4 ITIH5 ITLN1 KCNE3 KIF1B LANCL3 LCP2 LOXL3 LRATD1 LTBP2 LTF MARCKSL1 MASP1 MB MFAP4 MFAP5 MMP14 MMP23B MOXD1 MPEG1 MS4A1 MYL2 MYL3 NDRG1 NKD2 NOTCH3 NOX4 NPPA NUPR1 OAS1 OASL PALD1 PCDH9 PCDHB9 PDGFRB PDGFRL PDLIM3 PDZRN3 PENK PKIG PLET1 PLTP PLVAP POSTN PRRC2C PTH1R PTN RASL11B RBP1 RGS1 RTP4 SBNO2 SCGB3A2 SDC1 SEC14L3 SERPINE1 SFRP2 SLC1A3 SLC40A1 SLCO2A1 SPRED1 SSTR4 STC2 STEAP4 SVEP1 SYNPO SYNPO2L TMEM150C TMEM182 TMEM252 TNS3 TYROBP USP18 UTY VGLL3 WASHC4 ZBTB7C
